Gene lists read by software from the paper's tables and supplementary files (Rummagene). Names were converted to human gene symbols, whatever the organism studied; row order is not kept.

Genes (15): ACMSD, BLNK, ERGIC1, GCSAM, IQCK, KCNAB2, NHLH1, OR51F2, PLEKHS1, PSMC4, PYY, RHAG, S100A10, VSNL1, YWHAZ
Column: cells-08-01652.nxml--Target_Gene
Caption: selected 31 targets with a cumulative weighted context ++ score < −0.5, shown in **Table 4**  Predicted target genes of hsa-miR-3913-5pAC005477.1FCGR2AETNK1MYF5NME4APOA4KRTAP4-6AL049747.1ZNF740SEPT3ITGAEPRKCDBPTPMTC21ORF33RP11-321F6.1

Genes (11): APOA4, CAVIN3, ETNK1, FCGR2A, ITGAE, KRTAP4-6, MYF5, NME4, SEPTIN3, TPMT, ZNF740
Column: cells-08-01652.nxml--Target_Gene_1

Paper: PMC6953119
